Paper: PMC11431104
Source: Rummagene, which extracts columns of genes from supplementary tables. Genes are given as human symbols even where the study used another organism, and not in the table's order.

Column: genes-15-01163.nxml-Table_1-Genes
Genes (8): CLCN1, CLCN2, CLCN3, CLCN4, CLCN5, CLCN6, CLCN7, CLCNKA
